Paper: PMC11647411
Gene lists read by software from the paper's tables and supplementary files (Rummagene). Names were converted to human gene symbols, whatever the organism studied; row order is not kept.

Column: jast-66-6-1257.nxml-Table_1-Primer
Genes (9): MYH4 CAV3 TNNT1 DES MYOG PAX7 GAPDH IGF1 MYOD1
